Paper: PMC12031943
Gene lists read by software from the paper's tables and supplementary files (Rummagene). Names were converted to human gene symbols, whatever the organism studied; row order is not kept.

Column: 277_2025_6326_MOESM1_ESM.xlsx-Supplemental_Table_2-ABL1
Genes (24): ANKRD26, ASXL1, ASXL2, ATM, ATRX, BCOR, BCORL1, BRAF, BRCC3, CALR, CBL, CBLB, CBLC, CCND2, CDKN2A, CEBPA, CHEK2, CREBBP, CSF3R, CSMD1, CSNK1A1, CTCF, CUX1, DDX41

Column: 277_2025_6326_MOESM1_ESM.xlsx-Supplemental_Table_2-DHX15
Genes (24): DNMT3A, ELANE, ETNK1, ETV6, EZH2, FANCA, FANCL, FLT3, GATA1, GATA2, GNAS, GNB1, HNRNPK, HRAS, IDH1, IDH2, IKZF1, JAK1, JAK2, JAK3, KDM6A, KIT, KMT2A, KMT2D

Column: 277_2025_6326_MOESM1_ESM.xlsx-Supplemental_Table_2-KRAS
Genes (24): LUC7L2, MECOM, MET, MPL, MYC, NF1, NOTCH1, NOTCH2, NPM1, NRAS, PAX5, PDGFRA, PHF6, PIGA, PML, PPM1D, PTPN11, RAD21, RAF1, RB1, RBBP6, RPS19, RTEL1, RUNX1

Column: 277_2025_6326_MOESM1_ESM.xlsx-Supplemental_Table_2-SAMD9
Genes (21): SAMD9L, SBDS, SETBP1, SF3B1, SH2B3, SMC1A, SMC3, SOS1, SRP72, SRSF2, STAG1, STAG2, STAT3, STAT5B, TERT, TET2, TP53, U2AF1, WT1, ZBTB7A, ZRSR2
